Gene lists read by software from the paper's tables and supplementary files (Rummagene). Names were converted to human gene symbols, whatever the organism studied; row order is not kept.

Genes (39): AAR2 ACO2 ANKRD11 ARHGEF18 ARSA ATP2B3 BORCS5 CDK20 DNAH10 FARS2 FOXP4 GEMIN5 GLRA1 GRID2 GRM7 HERC2 HEXB HIBCH KDM2B KIF5B LNX1 LRRC1 MAGED2 MLC1 MLLT1 MYO5A PHF6 PORCN RNASEH2B RPS6KC1 RSRC2 RUBCN SARS2 SEMA3F SLC1A2 TMEM47 TTI1 VPS13B ZNF514
Column: 12920_2016_208_MOESM1_ESM.xls-Table_S1-Unnamed_3; 12920_2016_208_MOESM1_ESM.xls-Table_S1-Unnamed_35

Genes (9): ANKRD11 CDK20 FOXP4 HERC2 KDM2B PHF6 PORCN RSRC2 VPS13B
Column: 12920_2016_208_MOESM1_ESM.xls-Table_S3-Unnamed_1

Genes (13): AAR2 ACO2 ARSA ATP2B3 BORCS5 FARS2 GRM7 HEXB HIBCH KIF5B MLLT1 RNASEH2B RPS6KC1
Column: 12920_2016_208_MOESM1_ESM.xls-Table_S3-Unnamed_3

Genes (10): AAR2 ACO2 BORCS5 FARS2 GRM7 HIBCH KIF5B RNASEH2B RPS6KC1 RUBCN
Column: 12920_2016_208_MOESM1_ESM.xls-Table_S3-Unnamed_5

Genes (28): AAR2 ACO2 ANKRD11 ATP2B3 BORCS5 C12orf57 CDK20 FARS2 FOXP4 GRM7 HERC2 HEXB HIBCH KDM2B KIF5B MAGED2 MLC1 MLLT1 MYO5A PHF6 PORCN RNASEH2B RPS6KC1 RSRC2 RUBCN SARS2 TMEM47 VPS13B
Column: 12920_2016_208_MOESM1_ESM.xls-Table_S6-Unnamed_4

Genes (57): AAR2 ACO2 ANKRD11 ANKRD12 ANKRD31 ATP2B1 ATP2B2 ATP2B3 ATP2B4 BARD1 BORCS5 C12orf57 CDK20 CDK7 FARS2 FBXL19 FOXP1 FOXP2 FOXP3 FOXP4 GRM1 GRM2 GRM3 GRM4 GRM5 GRM6 GRM7 GRM8 HERC1 HERC2 HEXA HEXB HIBCH KDM2A KDM2B KDM7A KIF5A KIF5B KIF5C MLLT1 MLLT3 MYO5A MYO5B MYO5C PHF2 PHF8 PORCN RNASEH2B RPS6KC1 RPS6KL1 RSRC2 RUBCN RUBCNL SARS2 SLF1 SNX15 VPS13B
Column: 12920_2016_208_MOESM1_ESM.xls-Table_S6-Unnamed_5; 12920_2016_208_MOESM1_ESM.xls-Table_S6-Unnamed_7; 12920_2016_208_MOESM1_ESM.xls-Table_S6-Unnamed_9

Paper: PMC4950750
